Paper: PMC6882937
Gene lists read by software from the paper's tables and supplementary files (Rummagene). Names were converted to human gene symbols, whatever the organism studied; row order is not kept.

Column: fbioe-07-00337.nxml--Neurotrophic_factor
Caption: of specific pathways. GFs regularly used to aid in PNR can be seen in **Table 1**  The use of GFs and their effect on CNS and PNS (Terenghi, 1999)NGFGDNFBDNFCNTFNT-3NT4/5FGF-2
Genes (6): BDNF, CNTF, FGF2, GDNF, NGF, NTF3
